Paper: PMC11796242
Source: Rummagene, which extracts columns of genes from supplementary tables. Genes are given as human symbols even where the study used another organism, and not in the table's order.

Column: 10020_2025_1095_MOESM1_ESM.docx-0-Name
Genes (9): CKB RRM2 NME1 PKM GAPDH UXS1 HS6ST2 IGF2BP3 B2M
